Paper: PMC5409131
Source: Rummagene, which extracts columns of genes from supplementary tables. Genes are given as human symbols even where the study used another organism, and not in the table's order.

Column: ddx022_Supp.docx-0-Gene_Symbol
Caption: performed on the NSC34 (G4C2)n cells. However, there was no TDP-43 mislocalisation or aggregation (**Supplementary Material, Fig. S1**)  Click here for additional data file
Genes (108): PKN1 MAP2K1 MYC CDC37 PIK3CB NEDD4 CCNE2 CCND1 HSP90AA1 IKBKB MLST8 SESN2 CDK12 PTK2 CASP9 GYS2 EGFR NRAS ITGB5 MAPK8 CDK20 CCNL2 MDM2 RPS6KA2 TSC1 CDK5 GHR ITGA8 YWHAH FASLG YWHAB PRKAB1 TLR2 DDIT4 BAD PDHA1 CD19 SOS1 PKN3 EIF4E TSC2 FOXO3 MAP3K7 RBL2 EIF4B PRKCE SGK2 GSK3A THEM4 PPP2R2D CDK7 PIK3CA RPTOR IRS2 BCL2L11 CDK16 MAP3K5 RAC1 G6PC3 ILK CREBBP MCL1 PKN2 CHUK PHLPP1 G6PC1 NR4A1 PIK3C3 RRAS2 SGK1 CDKN1B RXRA AKT1 IL1R2 SGK3 BRCA1 RPS6KA1 ITGA1 MTOR NFKB1 RICTOR GRB2 PCK2 MYB SLC37A4 SYK PRKCA STK11 BCL2 ITGA5 MAP3K19 RYK FOXO1 IL2RA RHEB CDKN1A MAPK14 CDK15 PTEN MAP2K5 IL7R MAP3K2 JAK1 BCL2L1 TLR4 AKT2 PPP2R3C AXL

Column: ddx022_Supp.docx-1-Gene_Symbol
Caption: performed on the NSC34 (G4C2)n cells. However, there was no TDP-43 mislocalisation or aggregation (**Supplementary Material, Fig. S1**)  Click here for additional data file
Genes (61): GRB2 CCNE2 SGK2 G6PC3 FOXO1 ITGA8 RYK MAP3K19 STK11 MAPK14 YWHAB NEDD4 SYK MAP3K7 CDK12 PKN3 YWHAH CREBBP PDHA1 BRCA1 BCL2L11 MAP2K1 SGK3 TLR4 MCL1 CASP9 PRKCE SESN2 ERAS ITGA1 CDK15 CDK16 HSP90AA1 CDKN1A PRKAB1 G6PC1 NR4A1 PIK3C3 BCL2 PTEN PKN2 AKT1 TSC1 CDC37 PTK2 PPP2R2D MAPK8 AKT2 PIK3CA RPTOR PHLPP1 IL1R2 THEM4 CCND1 RXRA GSK3A ITGA3 MAP3K5 DDIT4 EIF4E ITGB5
